Paper: PMC11330053
Gene lists read by software from the paper's tables and supplementary files (Rummagene). Names were converted to human gene symbols, whatever the organism studied; row order is not kept.

Column: 12974_2024_Article_3201.nxml-Table_3-Unnamed_0
Genes (7): CXCL10, CXCL9, IL13, IL15RA, IL6, PRSS2, THBS4
